Paper: PMC4804471
Gene lists read by software from the paper's tables and supplementary files (Rummagene). Names were converted to human gene symbols, whatever the organism studied; row order is not kept.

Column: v1.xml-Table_1-Gene
Genes (8): DEFA6 DEFA3 DEFB1 CAMP DEFA1 DEFA4 DEFA5 DEFB104A
